Gene lists read by software from the paper's tables and supplementary files (Rummagene). Names were converted to human gene symbols, whatever the organism studied; row order is not kept.

Genes (7): BMPR1A, CTSB, CXCL2, NFKBIZ, OSMR, SEMA4F, TNFSF14
Column: fgene-12-638458.nxml--Gene
Caption: a protective factor with regard to the OS of patients (see detailed information in **Table 1**)  Risk genes in the prognostic risk modelBMPR1ACTSBNFKBIZTNFSF14CXCL2SEMA4FOSMR

Paper: PMC7940837
